Paper: PMC3216539 (part 1 of 3)
Gene lists read by software from the paper's tables and supplementary files (Rummagene). Names were converted to human gene symbols, whatever the organism studied; row order is not kept.

Column: srep00052-s1.xls-Drug-target-Target_GeneName; srep00052-s1.xls-Targets-Target_GeneName
Caption: Supplementary InformationDataset 1
Genes (384): HTR1D, PPARG, PSMD1, KCNN4, PROS1, CANX, ITGB3, SELP, TDO2, SLC12A3, CALR, KCNH6, IL6, DRD1, PSMB5, RXRA, KCND3, CA2, DPP4, PSMB1, PLA2G2A, PF4, SLC6A3, HTR2A, PSMB2, GABRB3, CMPK1, MAOA, PTGS2, CXCL12, THRA, CACNG1, KCNMB3, CACNA1I, CHRNA4, GNRHR, FCGR2A, GLRA1, C1QB, CA1, HTR1A, PDGFRB, FCGR3B, CACNA1F, NPPB, PDE4A, CALY, PLG, AVPR1A, SLC6A4, PDPK1, ESR1, PDE7A, ALDH1A2, EGF, ACSL4, PDE6H, ITGA2B, PIK3R1, TACR1, HTR2B, KCNJ5, GHR, HTR3A, MAPK3, GABRG3, SCN5A, ABCB1, CTRB1, ALOX5, GABRQ, KCNK1, SCNN1D, CALM1, OPRK1, ITGB2, NR3C2, KCNJ1, GABRB1, RXRG, SERPINB2, SLC12A4, ADORA1, FASN, PGA3, C1S, LIPF, ADRA1D, SLC12A2, EDNRA, ADRA2C, C1R, KRT8, INSR, SQLE, SERPINE1, CACNA2D2, HTR7, OPRM1, ACE2, MAPK1, FAAH, PRLR, HTR4, ALPG, CA14, MMP9, GP9, KCNMB2, SLC22A6, SEC14L4, LRP1, MTOR, SERPINC1, DRD3, CACNA1S, RARRES1, KCNMB4, GRIK2, VKORC1, PDE3A, CACNA1C, IMPA2, CACNB1, SEC14L2, ABL1, SCN9A, PGR, KCNK2, HTR1E, PTGIS, GPRC5A, ADRB3, C1QA, NR0B1, AQP1, KCNMB1, ACE, HPRT1, DBH, FDX1, EGFR, SEC14L3, HBA1, CHRM2, GGCX, CACNB3, PDE5A, GABRR3, SLC22A11, RXRB, GUCY1A2, GABRA1, SLC12A1, AGTR1, HPSE, ADRA2A, GABRA6, PTPRE, SCN10A, PPP3R2, ABCC2, VEGFA, CYP11A1, GABRG1, ADRB2, SLC6A2, ADORA2A, KCNH2, CACNA1G, ABCC4, HTR2C, KIT, MAT2B, FGB, GABRA4, GRIA1, KCNH7, IL1B, NR3C1, CA3, RET, EDNRB, CHRM4, PPP2CB, HRH2, MAT2A, HRH1, TRDMT1, CYP51A1, ITGAL, PLA2G2E, AHR, HTR1B, ANXA2, NOS2, CTNNB1, HDAC2, ATP1A1, HSP90B1, PTGR2, TOP2A, PTGS1, XDH, ATP6V1A, GABRB2, KCNJ12, PPIA, PDE11A, AVPR2, GABRR1, FGF2, HRH4, GABRA5, PRNP, PNLIP, SERPINA5, BGLAP, SCNN1G, CACNA2D3, KCND2, GABRA3, PPARA, CASP1, DHODH, ACADSB, IGF1R, CSF1R, F9, CASP3, CACNA1H, CYP11B1, ASIC1, PSMD2, CRYZ, SCNN1B, CACNA1A, SLC22A8, ABCC3, ADORA3, CFTR, KCNJ11, PPP2CA, F5, PTGIR, GABRD, CCL2, TOP1MT, PLAU, GABRA2, NISCH, NQO1, PDE4C, CHRM1, FCGR2C, MAT1A, PDE7B, CA4, ADORA2B, SLC12A5, CACNA1D, BCHE, ABCC9, PTPRS, CP, TYMS, GSTP1, TOP1, DRD2, FCGR1A, GABRE, FKBP1A, PDE6G, AKR1C1, MMP2, CBS, AMD1, ABCC8, NDUFC2, THBD, CACNB4, TUBB1, VTN, GJA1, F8, OPRD1, RRM1, DDR1, FGG, CHRNA3, CHRNA7, ESR2, CAMLG, NOS3, PRKCA, NT5E, P2RY12, PANX1, GABRR2, F2, CHRM5, SLC9A1, KCNK6, ABCG2, GNMT, CYP19A1, GABRP, PIK3R2, PDE4D, SRD5A1, ADRA2B, MS4A1, ADRA1A, PDE4B, C1QC, GLO1, ABCB11, FCGR2B, ABAT, PPARD, AKR1B1, ANXA1, IMPA1, HSP90AA1, TSPO, SCN1A, CACNB2, FGA, KCNN3, ABCA1, KCNN1, PTGDR2, ADRA1B, PTPN4, GRIA2, SERPINB6, PDE1A, DGKA, TPO, KLK1, ALDH2, DHFR, KCNN2, NR1I2, ASIC2, PRKCB, PRSS1, ALDH1A1, TUBB2A, HTR6, NTRK1, SCNN1A, F10, PROCR, CHRM3, HMGCR, CYSLTR1, PAH, CLEC3B, ACHE, ADRB1, AR, PDE1B, RARG, KCNMA1, GSK3B, FCGR3A, FDPS, THRB, SRM, PLAUR, ENPP1, PIK3R3, VCAM1, DRD4, GABRG2, CYCS, ABCC1, HDAC9, PDGFRA, INPP1, F2R, CACNA2D1, CACNA1B

Column: srep00052-s1.xls-Protein-Target_interactions-ABAT
Caption: Supplementary InformationDataset 1
Genes (967): NFS1, SHC1, VAV1, YWHAB, ANXA1, EIF4ENIF1, USPL1, PSMB3, NFKB1, CDH2, MDFI, CCKBR, APOA1, NOD1, EGF, SLC2A1, SMURF2, EP300, PPFIA3, PTPN2, AHSA1, DDX24, BRCA2, CCNA1, UBC, MMP9, DENND10, P2RX7, NCK1, PSMD6, SIRT3, PRLR, TAB1, DLX4, SLC22A3, PGR, TBK1, STK11, DSP, DEAF1, PTPRN, MIA2, VAV3, GIPC1, HDAC3, CD40, SKIL, SIK2, HPRT1, USP14, ARL15, PTPN9, PKD1, TAB2, WNK3, THRA, NMT2, USP42, BCL9, MAP3K14, ASB16, NELFB, TPX2, HIPK3, GH1, PLA2G2A, MED1, SORBS3, BAZ2A, RHOH, RANBP2, MAPK13, TPSAB1, YWHAQ, BMP1, DKKL1, CACNB2, HTR2C, NDRG1, PTPRR, AIP, IER3, DEK, CDKN2A, SORBS1, ERBB4, SCNN1B, PSMB8, EPS15, MAP2K1, YWHAG, VTN, PDGFRA, AGO2, KIFC2, CBY1, PSMD11, IRS2, CFTR, NFKBIE, PTPRO, ABCA1, NQO1, PSMB2, PAK2, ABI2, CALM3, ADRB1, NUMB, EMD, CA2, PSMB1, RRM1, BCHE, DAB2, EIF3B, GABARAP, GRB14, KAT5, KRT18, SHANK3, DAXX, COPS3, GRB10, PTPRJ, HDAC2, IMPA1, GABARAPL1, CCNE1, KCTD17, SH2D2A, MAP3K8, SLC6A4, DLGAP1, KLK3, CNOT1, APPL1, SH3GL2, TOP1, ARRB2, PRDX1, PRKAA1, HNRNPR, ANKS1A, PEBP1, FKBP1A, SLC5A1, ID4, MEPE, PECAM1, RPS6KA5, CANX, SERPINA5, HUS1, PAX3, SELP, PSMD2, EIF1B, PAGR1, FLACC1, CHRD, RUNX3, APBA3, RHEB, BRPF3, NGF, DOK6, BICD1, TRDMT1, PDCD10, IGF1R, CTNNBIP1, PDGFB, AGTPBP1, COL1A2, PNN, MAPK8IP2, PIK3R3, DMD, SNX17, DARS1, DRD3, RNF5, BRAF, APBB1, NGFR, MMP2, FASN, IL1B, STK26, SMAD3, HEXA, CTTNBP2, UHMK1, CD3D, LRSAM1, TLN2, NPVF, PALM2AKAP2, LRP2, KISS1R, PTK6, IP6K2, DLGAP2, ABL1, SLC9A1, DYNC1I1, GSX2, BCL2, EED, ATG5, CACNA2D3, HMGCR, BTRC, TSC22D4, NCOA1, HDAC9, APBB2, PIK3C2B, TNIK, GNMT, NR5A1, ARHGEF11, PSMA6, NLRC4, TELO2, FGF2, MRPS26, SNTB2, RPL13, ADORA2A, HTR1E, PASK, BRD4, MTNR1B, NUMBL, OSBPL5, EPB41, NCK2, GAPDH, CACNA1F, CXCL12, TMPO, SUV39H1, SRC, RAB35, RGS20, FANCC, TM4SF1, ABCG2, DEPTOR, ECT2, FLNC, ARNT, PTEN, DMWD, FGFBP1, TUBB2A, DOCK5, BCAR3, PRKACA, CCR10, ATRX, CSDC2, CD59, MAP3K7, FOXO1, IGBP1, GRIP2, PDPK1, CAMLG, GABBR1, MAD2L1, DDR1, CUL7, AREG, TUBG1, FGA, RB1, CALR, CHRM3, NOSTRIN, PPP3CA, PPARA, RIMS1, COPS5, PPP2R1B, PHLDA3, PDGFRB, PPP5C, NLRP1, ITGAL, PTPRK, ETV6, PTPRE, TRIM39, PPME1, DTNBP1, MYC, ZAP70, HCFC1, SMARCA4, ZC4H2, SCNN1A, DDX41, CACNA1B, CNTNAP1, PSEN1, KAT7, PSMA2, GSK3B, VTA1, CSMD2, CASP3, MBD1, RIPK2, FCGR1A, BICRA, SOS1, ILK, PDE4D, CHRNA7, GRK2, SYT1, HDAC1, DCP2, CACNA1C, DPP4, UBQLN4, TRADD, ITGAV, FLNA, NCKIPSD, FTSJ1, MYLK, CSF2RA, SMARCD1, IRS4, TSKS, SOS2, ALB, FGFR1, SERPINE1, C6, PTPN12, IKBKG, LCK, SCN5A, CHD3, HDAC4, PRKAB1, CCR2, MAPK8IP1, APOL5, CAV1, SPEN, CRK, PSMB5, EZH2, DNAJB6, PPP4C, APPBP2, NAMPT, CDH1, BLK, PSMD7, NCOR1, NEK8, IL1A, RABGEF1, SIRT1, ASAP2, SYNJ2, CDH5, YWHAZ, IL6, SH2D1A, DLGAP4, UPF3A, PIK3R1, IRS1, CASP8, PSMA1, GRB2, TRPV4, APP, ANKZF1, PSMB7, HDAC10, ABI1, FOXF2, PRKCE, TRAF1, CACNB4, EPB41L3, PRSS23, LTBP2, KIF13A, POLR1B, TRAF3IP3, RHOB, PSMC6, PTPN6, FOXO3, NALCN, DPP8, CMTM8, FGR, RICTOR, SH3BP1, EFNA5, MAPK1, PSMC1, CACNB1, NFASC, RFX5, GAB2, MAP3K4, WASF1, ABCB1, ARRB1, NTAQ1, RABAC1, CXCR2, CRP, SYK, CTDSP2, PACSIN3, PSMD1, PARD3, HIF1A, PRAF2, BRMS1, PPARG, FHL1, TMF1, CELSR3, SNX8, NBEA, RXRA, PIAS1, CACNA1I, BCL6, ATP5F1C, PPP2R2C, GABARAPL2, SUMO2, PIN1, STK25, SMARCC2, PRKD2, ELK3, CKAP5, PRKCI, PDZK1, PSMD5, NPM1, NKX3-1, DAPK1, DOK5, JDP2, DLG3, PAAF1, GHR, FHL2, PSMC4, MTNR1A, RIN2, EEF1G, KCNIP2, SLC6A2, PTPN3, NIN, RCOR1, TNS4, PIAS3, IL1R1, CTSD, PRNP, FYN, G3BP2, GP1BA, BMX, VHL, INSR, HTR2B, USP19, MSH5, F10, NCOA6, ABCG5, TK1, SEMA7A, NR1H4, NCOR2, JUN, EIF6, RNF2, RGS2, RARA, PRR5, EIF4A2, TAP1, JAK2, MTOR, CHD9, SCARF2, PA2G4, INPP1, MCC, RIPK1, PPP1CC, JMJD1C, NUAK2, MKI67, ADA, AKAP6, PFKFB1, EPX, CTNNA1, NEDD4, USP25, SLC6A3, ARR3, KITLG, BIRC2, SMARCE1, TCF7, OSBPL10, RPS6KA2, EXTL3, PSMB9, EFS, ALOX5, GAD1, MAPKAP1, CLEC3B, ACTN4, ERBB3, ALDH1A1, APBB3, MRFAP1, ITGB3, ICAM2, PPM1B, GOPC, PREX1, RPLP1, ASIC1, YWHAH, LEO1, THBD, SAFB2, CABP1, S100A8, MAP3K1, SH2B3, FOXM1, PSMD10, FAM110A, GSTK1, BTF3, LEF1, TCF4, SLC22A6, XIAP, RPL7, NKD1, ITGB1, PSMD4, SUPT5H, CLNK, ADRA1B, ITGB2, ATXN1, POMP, RAD23A, TLR2, TPSB2, SIN3A, IFI16, SHC3, MAP4, POLD1, ZBTB17, RAD23B, PTPN11, HTR4, ATP1A1, NFKB2, GTF3A, SMARCD3, CTTNBP2NL, DUSP15, SMYD2, GABRD, ESR1, ESR2, HSPA4L, CXCL1, RIN3, HTR2A, TGDS, PPP2CA, CDC27, NXPH3, ELK1, KCNIP1, GP9, NFKBIB, COLQ, ADAMTSL4, TMEM74B, OXSR1, RPP38, AIRE, CIAO1, MAGI2, NCOA7, IKBKB, PLAU, LRBA, MTA2, DOK4, MAP3K3, PHACTR2, CATSPER2, SAP18, MBIP, CRMP1, TNFRSF1A, DERL1, FGFR4, HSP90AB1, ZFYVE9, EIF2B1, EIF4E, SPNS1, RXRG, PDE4B, SH2B1, PPP2R2D, CD22, GJA1, ALDH1A2, CD2AP, ATN1, F2, RXRB, ELF3, ICAM1, PPP2CB, MPDZ, APAF1, UCHL5, PATJ, RTL8C, FCGR2A, HLA-E, SIKE1, PRR5L, FCGR2B, LPAR2, USF1, FHIT, SF3B4, PRICKLE3, CYP4F2, RIOK3, NTRK1, RDX, ACTB, RIPK3, ITGA2B, DNM3, DOCK3, ABL2, CASP4, NEK3, AGTR1, PPIA, DNM2, ISYNA1, FKBP8, NCKAP5, NR0B1, RAPGEF1, PTPN1, ALDH2, DLGAP3, HSP90B1, DLG2, HOXC8, STUB1, APC, TDO2, PTGES3, RASA1, FGFR2, NHERF2, SSTR2, EWSR1, MAP4K1, DDX21, TRIP13, SMAD2, PRRC2A, SHANK2, IFI35, CHM, DMTN, FANCA, RET, AXIN1, PTPRS, STAT5A, PRX, NEK6, MAPK14, ARF6, GTF2IRD1, DBH, GSTZ1, ORC1, DUSP7, FOXH1, GSTP1, CNTFR, TRAF6, CBS, PICK1, TP53, MED14, RTN4, EGFR, AKR1B1, AMD1, PSMC5, ARAF, FCGR2C, ACHE, SNTA1, DNM1, STRIP1, MLST8, MME, SGO2, GPR45, PPP2R2B, TFE3, SMAD9, F2RL2, USP3, BCAP31, TLR3, LSM1, NKX2-1, AKT1S1, BRCA1, SUV39H2, GNS, KCND2, DUSP1, TCF7L2, CDKL5, PTPRB, SP1, STRN3, RANBP9, RPS3A, PLCG2, LIG3, CDC73, FLNB, SELENON, CDC37, KMT2B, CATSPER1, TNFRSF14, SLC24A1, SMAD1, TGOLN2, PTPN4, NME2, TUBB1, PTPRG, UNC119, NR3C1, PLAUR, HCK, KRABD3, CYCS, GLIS2, TNFRSF10D, PSMD14, HSP90AA1, SHC2, F8, RPA2, FGFR3, ABCB6, HCN4, PIK3R2, PDE5A, USP12, SGO1, OTUD4, ERBB2, DSTYK, CPXM1, PRKCA, PSAP, CISH, LAMA4, CHAF1A, WRAP73, ORM1, MYRIP, PDIA2, AQP1, TLR4, SLC23A1, ID2, SNX12, ATF7IP, NFKBIA, HLA-B, TRAF2, HERPUD1, AR, KCNH2, GABRA3, CBL, FASLG, VPS13A, PTPA, CENPA, PINX1, AHR, SSR1, STARD13, LIN7B, PARK7, SCNN1G, PPP2R5C, TJP1, PLCG1, AHSG, SH3KBP1, RPS19, NOTCH3, RPTOR, TNFRSF1B, ACTR6, PSMD13, PTPRH, PUF60, MAP3K5, FGB, KDM1A, CDON, RHEBL1, FGF13, USP32, EDF1, TMPRSS3, ANKS1B, GRIA2, KCNH7, HCN2, RRM2, CAST, NCOA2, THRB, CASP1, CHUK, HSPD1, AMBP, CSDE1, PIM1, SERPINC1, ARHGEF12, PSMD8, PHB2, TOP2A, OGN, FES, PFKM, MED25, KIT, SCG2, MAPK3, ITGB3BP, CCL2, CDC42, SNX3, SGSM2, MDM2, ADRM1, YWHAE, IKBKE, VAV2, DAG1, LGALS9, PTPN22, HTR6, SLA, BMP8B, DISP3, AGO4, CD19, MOB4, DRD2, RPS9, RRAS, TSC22D1, BCL11B, ACAP1, ATAD2, FDPS, TLN1, GZMA, STK24, ADRB2, UBE3A, RORA, MYBL2, VPREB1, DNASE1L2, NSD2, GRIP1, NOS3, NRIP1, HTR1B, CUEDC2, FYB1, WNK2, PSMA3, NCBP1, DENND2B, MUC1, AKT1, ASAP1, ABR, TULP4, RELA, CD4, SERPINB9, PNRC2, ASIC2, AGO3, OPRK1, BLVRA, NHERF1, LAMP2, RNF14, CTNNB1, PCDHA7, PPP2R1A, KRT8, PLG, PTPRC, SAT1, RIN1, MARK4, PAFAH1B3, MAGI1

Column: srep00052-s1.xls-Protein-Target_interactions-CRK
Caption: Supplementary InformationDataset 1
Genes (1035): TPT1, DARS1, PAGR1, CXCL5, SERPINC1, PDZK1, USP33, GNAQ, ACSL4, SNX8, LGALS4, IL1B, ANKS1B, LGALS3, RALBP1, APOA2, MAP3K7, VPS4A, LPL, AKT1, DNAJA3, TRDMT1, CRK, FANCA, MOB4, ZZEF1, TCF7, AIFM1, RBBP6, NIF3L1, COTL1, SORL1, TIAM1, RIC8A, KRT1, PRSS1, NCOR2, SH3BGRL, PPP2R5B, STUB1, EPS8, CLN5, IGSF21, YES1, TPM3, GTF2F1, KRT8, YWHAZ, KRT18, SQOR, CUEDC2, AIRE, PDIA2, SMARCA4, TUBB1, RORA, HTR6, PTPRG, NSD2, SH3BGRL2, SNRNP200, CKAP4, ITGB2, PTPRB, FHL2, KCND2, RBX1, ADRB1, PIK3R1, TRO, SOS2, NCOA6, CYTH1, RRM2B, DNM2, POR, FOXO1, MTA1, MAPK1, GRK2, EFEMP2, SRM, LYN, DLGAP1, DHX9, FYN, CACNB3, TOP2B, DERL1, ATAD3A, CSK, PPFIA1, XPNPEP3, CACNA1I, HSPA5, MAOA, DNAJB1, EIF2AK3, TUBB2A, CRKL, RXRG, CACNA1A, PLAUR, GLIS2, DAAM1, SHANK3, RHEB, BCL2, PTPN2, ALCAM, ADRA1D, DLGAP4, ELP1, HNRNPA1, PRKG1, SGK1, BRCA1, NPPB, TRIP6, CDH5, SLC9A2, SMARCD3, ABCG2, ASIC2, NUCLEOLIN, ATM, PPIA, ACHE, CERT1, KCNMB1, AKT3, DLGAP2, HNRNPF, BTF3, CRP, CACNA1C, PPP2R2A, PROCR, DST, FOXO3, SPICE1, HCN2, CEP170, DISC1, GPC2, RNF5, TOP2A, RFX5, CXCL11, UBE3A, SPOP, PRPF8, TMPO, TGOLN2, ITGAL, PTN, MUC2, LCK, HTR1B, MAP1A, EIF2B3, PRR5, KAT7, HOXC10, RCN2, HIF1A, EPHB4, THRA, FYB1, EDF1, RPS6KB1, DDC, TCP1, PRMT2, TBK1, H1-4, PPP2CB, PPP2R5E, HSP90AA1, PCMT1, PDIA3, UNC119, PIK3C2B, LIG3, YWHAH, GRIA1, CELSR3, ACLY, PSMA3, STRAP, MGST3, PPARD, MED25, SLMAP, FASTKD4, MBP, CFTR, SNX4, CHRM3, HMGCR, CD59, DAB2, NAT10, RAD51C, PTPN3, NCOA3, MUC13, PRKCD, GOPC, ADAM15, CATSPER2, CDC42, RRM1, CAV1, B3GNT9, EGFR, CEP126, PSMB1, HNRNPA2B1, LRRC59, LIG1, LRRFIP2, EFS, PTPN4, ETS1, DAPK1, PREX1, FAAH, VTA1, ARNT, SH3GL2, GRN, PEX19, SF3A1, PA2G4, LRIF1, ANXA2, RING1, PTPN6, ORM1, OPRK1, ANXA1, SMAD1, SLC24A1, XPOT, THBD, CDAN1, PSMB5, ADAM10, PSME2, BMP8B, SGO1, RACGAP1, RABGAP1, HNRNPL, HNRNPK, SNTB1, NOP2, ATP2A2, TJP1, TULP4, HSPA2, SNTB2, CBL, SPTLC1, PFN2, ARHGEF12, GRIA3, EPPK1, PIK3C2A, TJP3, PRKAB1, MTA2, HNRNPU, TMEM43, CSMD2, PPFIA2, RGS22, EXO1, ERBB4, YWHAQ, NFKB1, ITGA2B, IRS1, FLNC, PDE4B, ATP6V1A, ALDH2, FEZ1, TP73, RACK1, HID1, SOS1, SP1, THRB, ATP6V0C, CASP3, PICK1, CSDC2, HSP90B1, PPP1R9B, IL1R1, ZBTB16, TTYH3, CA2, TGFA, RAC1, PTPRE, PARP1, ABCA1, PPARGC1A, SLC12A4, VWF, HPRT1, CXCL9, F2, DNAJA2, CHUK, GNA11, GNS, RDX, SGSM2, JMJD1C, ADRA1A, VBP1, CACNA1G, CHAF1A, KIDINS220, FAM110A, PDPK1, PTPRK, NCK2, UBE2I, NDUFS6, AHSA1, SFPQ, SLC6A2, REPS1, NR3C1, KCTD17, STRN3, FOXF2, NR2C2, CCT4, PRICKLE3, PGR, ITGB3, DEAF1, DUSP1, BCAR3, CCNH, ATP1A1, PPARA, PSMD1, PRNP, UBR1, PRLR, TRIM41, CLCA1, ITPR1, ASMTL, SLC22A3, SMARCD1, MLST8, EEF1A1, TLN2, SKP1, PDE4D, TAP1, HSPA8, FOXM1, SLC9A1, MAT2A, C1QA, PLD2, SNRNP40, PRR14, BCHE, HNRNPA3, SUV39H1, PLEKHF2, HDAC4, NONO, UBC, PTPRC, FCGR2B, TRIP13, PTPRO, CCR2, VPS13A, CABP1, RASSF1, CASP9, TRAPPC3, CRYZ, PPP2R3B, LMNA, TGFB1I1, CXCL2, STAC3, CD4, FLOT2, ATP1B1, AKAP12, HTR4, GC, PDGFRB, FASN, ADRA1B, DDX3X, PKP4, MAPKAP1, CTNND1, TMBIM4, NCKAP5, SUMO2, IL6R, PSMB10, CACNA2D2, PDGFA, GHR, TCF7L2, PTPN9, DISP3, RAN, HSP90AB1, KCNMA1, TOP1, PFDN2, PSMD2, PSEN1, UBA1, CDH1, GNAI2, PSMC1, RBM48, SFXN3, TMOD3, AKR1C1, MAP3K14, CTNNB1, COPS3, CMTM8, PIK3R3, MED17, DDR1, CSE1L, SCNN1A, PTPN11, SEC13, KRTAP4-12, DUSP7, BICD1, NBEA, PRR13, FGB, PRTFDC1, TUBB, POMP, TBL3, KITLG, AHR, PHACTR2, AKAP6, FAM120A, GSK3B, PSMA6, LCN2, PSMB2, XPO1, NOTCH3, RIN3, GAK, TRIP12, SPDEF, CCR1, CCL2, PTK2B, RICTOR, KPNB1, CSMD1, PPP2R1A, S100A7, C7orf25, KRT6A, STRIP1, MYRIP, IMPDH2, RYR2, SLC25A3, HNRNPR, NOD2, FUS, FAT1, SYK, MAP2K5, CCT8, CHP2, YBX1, KRT5, KRT17, LMO7, PSMB7, YBX3, MS4A5, TTR, ABR, SCN5A, PTK2, BCL2L1, TNK2, MED29, H1-2, EPB41L3, PDE3A, MED31, ASH2L, SETDB1, RAP2A, CYP11A1, IGBP1, SEMA7A, POLR2B, DLG3, IFI16, TFG, FAM107A, SYT1, NPM1, WNK3, MAPK8IP1, CDCP1, PPP2CA, STRN, IER3, RANBP9, ERG28, COPS6, CSF2RA, DAXX, CDC73, DNASE1L2, FKBP2, STAT5B, SIN3A, GSKIP, PTPRN, CCT7, UBE2D4, ESR1, S100A4, HEXA, MKI67, ABI2, EP300, MAP3K1, NUDT18, NR2F1, FGFR3, NKX3-1, RGS20, MTA3, TPSB2, GEMIN4, EPRS1, PPARG, CCL11, WDR5B, GAB1, APBA1, GRIP1, THRAP3, CXCL10, TLR3, LPAR2, ABCB1, CALR, CCT2, PLCG1, GSTP1, CLCN3, EWSR1, ZNF253, RPS6KA4, SRC, MBD1, CXCL8, TXN, RIN1, INS, KCNN1, TUBA1A, CNTNAP1, EMD, ERBB3, SNRPA1, RET, GPR45, CANX, RNF2, USF1, ACE2, UBQLN1, CAPNS1, RPP38, DAG1, CTTNBP2NL, DDX5, EPS15, CACNA1B, CDK7, ALDH1A1, PSMB4, HSPA1L, CCR5, VCP, ABL1, BTRC, EIF2B1, CP, ELOB, ABCC9, COPB1, TOPBP1, TRAF6, TMEM74B, FXR2, EFTUD2, SLC2A1, TSKS, CSTB, PXN, OSBPL5, RABAC1, ACTB, GSTK1, SLC25A5, SYNJ2, PSAP, AR, EIF2S1, NTRK1, NALCN, ABI1, NTAQ1, CKAP5, AKAP5, KCNIP2, HDAC9, SNX1, DNAJA1, GLO1, PTPN1, ICAM3, DRD2, SNTA1, S100A11, BTC, PIAS3, KCNIP1, UTRN, NCOA1, DTNB, GYS1, HSPD1, CAPRIN1, PRKCA, DLGAP3, DDX21, GAPDH, PPME1, PTPRS, YWHAE, KRT14, SHC1, CASP8, RIF1, MYCN, ELOC, TRIM29, NCOA2, FGF2, IKBKB, MUC1, PSME1, RCN1, DDX20, PREX2, PTPN12, MAPK3, PIAS1, SERPINE1, TUSC2, SPEN, KAT5, JUN, APP, MMP9, PTGS2, DHX36, FIP1L1, DTNBP1, NCOA4, CBS, PSMB3, VTN, ESR2, NOS3, EEF1G, CLEC3B, P2RX7, TYMS, CSDE1, STRN4, BCL6, BAG1, FKBP8, CLINT1, H1-10, COLQ, ENO1, IGF1R, WASF1, YWHAB, SERPINA5, MTOR, PPP2R1B, KCNH2, PEA15, OGN, MPDZ, TNS2, RBBP5, DSP, CXCL12, APPBP2, CNBP, LRP1, FDPS, IMPA2, CIRSR, PSMA1, MSH5, SERPINA1, STAM2, CHRD, OSTF1, STAT3, HSPA9, ADCY8, THEM6, PIK3R2, CRMP1, APOL5, ATN1, IL1RAPL1, NCF1, CCT3, MED28, VAV1, BRCA2, EGF, FANCI, NHERF1, ING1, APC, CBLB, AKT2, UBLCP1, GABARAPL1, RPS3A, CATSPER1, ACADSB, SH3KBP1, CTDSP2, RAD51, DDX17, SLC12A2, KLK6, XIAP, RXRA, SNX9, JAK1, SMARCC1, SMARCA2, SSTR2, KMT2B, SAFB2, CCT6A, GJA1, NCOA7, PCM1, IGF1, NR0B1, NCK1, NEDD4, LIMA1, FLNA, FKBP1A, INSR, BCR, USP19, MED8, ITSN1, QPCTL, NBR1, ELK3, SCARF2, MAGI2, FAU, ADAMTS13, UTP14A, RYK, CYCS, F8, RPF2, RPTOR, BCAR1, CCR4, CTTNBP2, WFS1, PIM1, HSPB1, DPP4, PPFIA3, INPP5D, CDK4, ZBTB17, RUNX3, BCL9, ID4, PDCD6IP, RTL8C, PFDN6, PPP5C, ABAT, PTPRJ, HDAC3, ATXN10, IMPA1, GAB2, RB1, GH1, MAPT, UBE2D2, RAF1, ADRM1, PFDN5, RABGEF1, PSMD8, XRCC5, HCK, CCND1, F2R, ACTN4, KIT, CDKL5, NLRP1, SUV39H2, XPO6, CNTFR, KAT2B, SNAPIN, GNMT, IKBKE, TSC22D4, SLC22A6, SEC61A1, FGFR1, TBP, ASIC1, RGS12, UBQLN4, CACNB1, NIN, DEPTOR, AXIN1, ADRB2, YWHAG, NHERF2, DUSP15, ICAM1, CHGB, DRAP1, SORBS1, ETV6, CCT5, GABRD, KIFC2, SFN, HDAC1, PNO1, DLST, HIC1, TGFBR1, AIP, SIN3B, PLEKHA6, CUL1, MED1, PPP2R5D, BAG6, CEP43, MAP3K3, NSF, H1-6, CALU, EPHA2, HSD17B4, PARK7, TRPV4, IL1A, PRDX1, CAV2, SVIL, RXRB, ARRB1, GEM, GULP1, STAT5A, FBL, CHD9, TERF1, PSMC3, FGA, HAX1, TP53BP1, S100A9, RUVBL1, CSNK2A1, FN1, ATP2A3, CLTCL1, SLC23A3, PRR14L, AHSG, CASP1, RAC3, TSG101, LIN7C, CHD3, SEC61A2, FASLG, PSMC4, MMP2, ALOX12, SNTG2, ATP5F1B, PSMB9, BRMS1, PPP2R2D, PAX7, HDAC2, PPP2R5C, NGFR, PKP2, RASA1, CDC27, HCLS1, TCOF1, FCGR2C, CDON, AP1B1, ADORA2A, ERBB2, SIKE1, TUBA4A, PPP3CA, ELAVL1, HEATR1, SELPLG, IGF2BP1, SF3B1, PPP2R5A, GRB2, APAF1, ITGAV, NQO1, SNRNP70, SURF2, HNRNPH1, ERBIN, NKX2-1, ARHGEF11, LAMC2, CTNNA1, PPBP, HTR2C, BEND5, PDCD6, DDX23, HNRNPC, AKR1B1, PDGFRA, EPCAM, ATXN2L, HCN4, NUCB2, NOSTRIN, SRSF1, LEO1, BCAP31, ASAP2, PLG, IPO7, TYK2, AMD1, FGFR2, C1QC, SNX6, PEBP1, WSB1, LCP2, SLC6A3, PRKDC, FGG, BIRC7, SLC3A2, TCF4, ANKLE2, TIMP2, TP53, MDFI, OBI1, EFNB1, MDM2, ACAP1, IL6ST, CAST, CLTA, SLC35F6, NDRG1, AQP1, CCDC85B, STX1A

Column: srep00052-s1.xls-Clean_PTIs-ABAT
Caption: Supplementary InformationDataset 1
Genes (797): SERPINC1, ARL15, GTF3A, RASA1, FASLG, SNTA1, ACHE, GRIP1, USP25, DAPK1, CASP1, NFKBIB, TFE3, NHERF2, CHRM3, TNFRSF1B, NCBP1, CCNA1, SERPINB9, DUSP7, FANCA, PRR5L, DEK, SMARCA4, ACTB, USP42, ADRM1, GAPDH, RAD23A, PCDHA7, NTRK1, FLNC, WRAP73, ABCA1, STRIP1, PA2G4, BLK, EIF4ENIF1, CD3D, USP32, PSMD14, PLCG2, FGA, SH2D2A, PLAU, LTBP2, NOS3, AREG, ASAP2, NELFB, IFI35, MAPK14, CACNA1F, ARR3, AGO3, PDPK1, VAV3, NFKBIA, IGBP1, NQO1, PTEN, PPP2R2D, PKD1, EEF1G, TNFRSF1A, AKT1, CACNB4, ATAD2, ITGAL, FCGR2C, AGTR1, MAPK3, HDAC10, GH1, CAMLG, BCL2, TRDMT1, PRKCE, ATN1, VPREB1, PTPRO, BRAF, EED, DKKL1, LAMA4, SELENON, PDGFRB, PIK3R1, MBIP, FGFR4, ATF7IP, HUS1, GABRD, MAP2K1, PSEN1, FANCC, GAB2, UBE3A, PHLDA3, SYT1, MEPE, GSTK1, FHL1, RNF14, CAST, CACNA1C, MAP3K8, SMARCE1, SUPT5H, CDC42, ADRA1B, FCGR1A, PDIA2, PPP1CC, DLGAP3, HTR1B, ADA, MME, HLA-E, PPP2R2C, RRAS, RIMS1, GP9, RET, DBH, CBS, NLRC4, BICRA, KIT, TMPRSS3, USPL1, NEDD4, LEF1, KRT8, DAB2, EP300, PTPN12, SORBS3, ERBB3, INPP1, CHD9, HSPA4L, FHIT, EPX, CDH1, LIN7B, TNFRSF10D, ITGAV, ICAM2, HDAC3, EPB41, G3BP2, COPS5, MYBL2, IKBKE, NDRG1, ITGB3, DLX4, EIF4A2, ASAP1, CRP, PTPRE, DYNC1I1, PPFIA3, TOP1, EIF4E, IGF1R, POLR1B, MRFAP1, IL6, OTUD4, DPP4, DNM1, ELF3, S100A8, MED25, ARHGEF11, TNIK, BLVRA, CUEDC2, SIK2, PRNP, AHSA1, TLR2, CHUK, PSMA1, VPS13A, MED14, MDM2, HTR2B, PPM1B, SHC1, IER3, APBB3, YWHAB, CSDE1, TCF4, ABCB1, COPS3, SH2B1, F2RL2, SLC9A1, USP12, CYP4F2, PRRC2A, FLNA, SH3BP1, RTN4, BRD4, PRAF2, PRKAB1, KCNH2, GRIP2, VTN, RAD23B, MMP9, MTOR, CCL2, DOK5, RPL7, APP, CDC27, NCOA2, FKBP8, PFKM, NR3C1, ATP5F1C, NKD1, AKR1B1, CDH2, KISS1R, POLD1, PDGFB, PSMD1, TUBB2A, PSMD11, APC, SOS2, SMARCD1, PSMD8, SCN5A, NCOR2, FGFBP1, CHRNA7, ZBTB17, OSBPL10, TDO2, TRIM39, PRSS23, SMURF2, ABR, PLG, DMTN, FLACC1, PSMB9, FGF13, CNOT1, CACNB1, EZH2, MCC, HLA-B, NME2, COL1A2, BICD1, NOD1, PPP2CA, STK25, DUSP15, IRS2, NCK1, DOK4, CXCL12, SMYD2, CDH5, DTNBP1, GTF2IRD1, JAK2, BAZ2A, DDX24, CLEC3B, SSR1, ORM1, HDAC2, DRD3, ESR2, CASP3, NGF, CACNA2D3, PAFAH1B3, GP1BA, IP6K2, PRKD2, HPRT1, DMWD, TLN1, APBB2, IRS4, STARD13, ABL1, SLC2A1, USP14, ID2, CDC37, CTTNBP2, MRPS26, UPF3A, EFS, CASP8, GABARAPL1, PLA2G2A, SKIL, SLA, PTPRJ, PSMD10, F10, ADRB2, PSMC6, NXPH3, CTNNB1, EXTL3, ABCG2, ASIC1, DSTYK, HTR2C, ALOX5, ASB16, EIF1B, AKT1S1, MAD2L1, RXRG, CSDC2, PTPRC, MAP4, SYNJ2, ADAMTSL4, PACSIN3, PRKACA, PASK, PHB2, VAV1, RARA, SCG2, PALM2AKAP2, LCK, RPS6KA2, AQP1, PDE5A, SNX17, PSMC4, OXSR1, NUAK2, RIPK1, KIF13A, MOB4, CHM, APAF1, NGFR, BCL6, NFKBIE, IKBKG, TMPO, ATRX, RPL13, MAP3K4, KCNH7, TLR4, CCR10, RXRB, LIG3, MAPK8IP2, BRCA1, DAG1, RPLP1, CHAF1A, RCOR1, NUMBL, TPSAB1, EIF6, ILK, ACTR6, PTPA, NR5A1, ISYNA1, TMF1, MAP4K1, MED1, CTSD, PSMA6, BCAP31, BCAR3, PPIA, VAV2, PTPRB, CTNNA1, INSR, FASN, APPL1, CALR, SUV39H2, USP3, MMP2, SUMO2, ITGB3BP, CD19, ETV6, PHACTR2, PAGR1, ANKS1A, GSK3B, HSP90AA1, NFKB1, MTA2, PSMD2, ARAF, PFKFB1, ANKS1B, ITGA2B, AMBP, ABCG5, NEK8, ORC1, ARF6, SCNN1B, SNX12, CUL7, BCL9, CMTM8, CLNK, GOPC, TP53, ADRB1, DENND10, PTPRH, BRMS1, PSMC1, PSMB1, SHC3, RHEBL1, KLK3, APPBP2, RAB35, SMAD9, MYRIP, DPP8, NFS1, LRBA, FDPS, SYK, RIN2, HTR4, ELK3, NCOR1, FYN, SF3B4, AKAP6, UBQLN4, TGDS, EDF1, TK1, DLG3, ALDH1A2, NMT2, F2, TSC22D1, PEBP1, PAX3, CXCR2, GABRA3, DOK6, NEK6, TRADD, AGO2, SLC24A1, CHD3, NPVF, ZAP70, ACTN4, RPS19, NEK3, CKAP5, CD59, CCKBR, HDAC1, DENND2B, BIRC2, SLC23A1, PIK3C2B, RANBP2, CCNE1, YWHAQ, DLGAP2, TRAF1, DAXX, SAP18, ARRB2, RRM2, PTPRS, RIPK2, THRA, PSMD13, RPA2, DMD, HCFC1, CISH, PAAF1, MAGI1, PRKCI, GABARAPL2, TELO2, TUBB1, DNAJB6, PSMB8, TRAF3IP3, PAK2, DNM3, PIN1, LGALS9, PTPN22, RIPK3, ARRB1, NKX3-1, HSPD1, PSMA2, MAPK1, PPP4C, CACNA1I, PDE4B, PINX1, PLAUR, PDE4D, SMAD3, FTSJ1, PSMA3, KRABD3, ZFYVE9, ALDH2, FCGR2B, FGF2, RICTOR, RPS6KA5, ITGB1, YWHAH, APOA1, TNS4, APBA3, PPP2CB, PUF60, RAPGEF1, FCGR2A, HTR2A, GSX2, SIRT1, CFTR, HIF1A, ABL2, CDKN2A, FHL2, SGO2, PIAS3, DRD2, TRAF2, ANKZF1, CD22, GABBR1, HSP90AB1, FKBP1A, SPNS1, AGO4, NR1H4, EFNA5, TAB1, DEAF1, MAPK8IP1, SH2B3, SMAD2, TJP1, SHANK2, ALB, CASP4, PGR, UCHL5, DLG2, ABI1, FGR, APOL5, TNFRSF14, FES, PRKAA1, GSTP1, DCP2, BTF3, CBL, CTTNBP2NL, ICAM1, MAP3K1, EIF3B, NUMB, TPX2, DARS1, PTPRK, SLC5A1, PPP2R2B, MAPK13, TUBG1, PLCG1, DDR1, PSMD7, SIRT3, EGFR, AGTPBP1, BCL11B, NFKB2, FGFR3, CIAO1, PPME1, CACNB2, VHL, USP19, SNX8, GZMA, HDAC4, TRAF6, ID4, GRB14, CDC73, ANXA1, DSP, RIOK3, SCNN1G, MTNR1B, MAP3K3, NAMPT, SERPINE1, STK26, IRS1, YWHAZ, USF1, WNK2, GHR, EWSR1, MPDZ, GJA1, PATJ, CBY1, DDX21, UNC119, PNRC2, PSMD6, SLC6A4, NCKIPSD, JUN, CAV1, PTPN1, NHERF1, SHC2, VTA1, ZC4H2, ELK1, MAP3K5, SH2D1A, PIAS1, CACNA1B, CD40, ATXN1, KCND2, LRSAM1, ECT2, PSMB5, JDP2, PSMC5, PICK1, MIA2, PNN, PSMD4, DLGAP4, GSTZ1, PDCD10, PPARG, DOCK5, MTNR1A, FGFR1, FLNB, DOCK3, BRPF3, ESR1, SMARCC2, PECAM1, RELA, CXCL1, CABP1, PDGFRA, GRB10, LAMP2, CTNNBIP1, MDFI, RABAC1, HIPK3, PIK3R3, DUSP1, EGF, DLGAP1, ARHGEF12, ABCB6, KDM1A, SELP, PTK6, ERBB4, PTPN4, RPS9, POMP, GABARAP, RRM1, TGOLN2, BMP1, CD2AP, MYLK, F8, NRIP1, HTR1E, TAB2, CYCS, SNX3, PSMB2, ATP1A1, SAT1, STK11, BTRC, PRLR, CD4, STK24, GNMT, C6, RHOB, LRP2, GRB2, RHOH, HERPUD1, SOS1, ASIC2, CALM3, PTPN6, AR, CA2, DDX41, THRB, PRKCA, PRDX1, CENPA, APBB1, GAD1, HOXC8, MARK4, SERPINA5, AHR, AXIN1, NFASC, DEPTOR, KRT18, IL1B, PTPRR, TM4SF1, PTGES3, PTPRN, CANX, PIK3R2, BMX, GIPC1, RB1, RGS2, RXRA, HMGCR, MYC, YWHAG, CRK, PTPRG, LSM1, FGB, SMAD1, UHMK1, CPXM1, PARD3, HSP90B1, ERBB2, CSF2RA, PSMD5, PPARA, TULP4, NCOA6, ATG5, PRX, AIRE, NR0B1, ABI2, GRK2, FOXH1, GRIA2, ITGB2
